Paper: PMC4757037
Source: Rummagene, which extracts columns of genes from supplementary tables. Genes are given as human symbols even where the study used another organism, and not in the table's order.

Column: pone.0149454.s004.docx-0-
Caption: For all tissue types, ALB was consistently ranked the least stable gene (Fig 2, **S2 Table**)  Stability values for each candidate reference gene per tissue.Stability values calculated in GeNorm and NormFinder (NormFind). The ranking of each individual gene in shown in brackets from most stable (1) to least stable (11) gene for that tissue. Genes shown in bold are those selected as most stable pair of RGs for the given analysis. Note that the most stable pair of RGs in NormFinder is not necessarily the two genes with the highest independent stability values (see also Table 2).(DOCX)  Click here for additional data file
Genes (8): SDHA, RPL30, RPL4, RPS13, ACTB, GAPDH, HPRT1, ALB
